Paper: PMC11528032
Gene lists read by software from the paper's tables and supplementary files (Rummagene). Names were converted to human gene symbols, whatever the organism studied; row order is not kept.

Column: 41598_2024_76298_MOESM4_ESM.xlsx-Sheet1-Unnamed_1
Genes (779): KLF6, FYN, CD53, TUBA1A, EVL, NAP1L1, PHLDA2, CEBPG, SLC39A4, RHOH, TSPAN3, ASS1, RHOC, FAM107B, PRDX2, UQCRC1, PPP1R15A, PTGER4, TFF3, SEPTIN6, GZMB, HLA-F, LSP1, TMEM183A, ARID5A, HSPA1A, PRF1, RHOA, MEST, SPOCK2, SMAP2, PCBD1, IL2RG, HCST, TAGAP, AKAP13, RPS27, TNFAIP3, ELOB, SLPI, MRPS24, LRRC26, KLK1, COXFA4L3, GATAD2B, C1QBP, PBXIP1, RPL13A, SPDEF, SERTAD1, DUSP1, PDCD4, GDF15, PI3, GABARAPL2, TPT1, MRPL52, ARHGAP9, HERPUD1, CD7, CRTC2, CD37, BRI3, PTPRC, EDN1, LAPTM4B, ELOVL5, EIF1, LSR, SPINT2, H2AJ, NEDD9, CFDP1, CD3D, CHCHD10, ANXA1, RAP1B, CMIP, GPSM3, CD6, DPM3, CD3G, LPXN, SLC6A8, GPR183, CALM1, CCL24, HES1, IRF1, TMEM59, HLA-E, PLIN3, BAIAP2L2, HSD17B2, TSC22D3, ZC3HAV1, ARL14, HSBP1, AQP3, PCCA, DSC2, CD9, MSN, SUN1, CST7, EMP2, DNAJB1, FGFR1OP2, MALL, UGDH, CNN2, NDUFV1, ABCC3, CD48, LCP1, NTHL1, ARHGEF1, TRPM4, IL7R, S100A10, EIF4EBP1, ATP5F1D, SLC25A5, LGALS1, BZW1, CTSL, PRDX5, FERMT1, NFKB1, KRT8, PSMB9, H1-2, ARHGDIB, RHOD, STING1, KCNK6, ATP5MC1, ATP5F1B, GNG2, JCHAIN, BIRC3, RPL12, RGS2, RHOB, NR4A1, RPS15, ACAP1, PTTG1IP, CA2, HSP90AA1, PSMC5, P4HB, STK17A, SFN, ELF1, GKN1, PFKFB3, TIMM8B, PLAUR, COX5B, NME2, DUSP2, GMFG, SEC61B, HLA-B, ETFB, CD69, TMPRSS4, IMPDH2, AHCY, TPSG1, SPP1, TUFM, PPA1, SLC7A5, RPS19, MUC13, H3-3A, RPL13, FDPS, CELF2, CDC42EP3, DNAJB6, RGS1, CTSB, CDC42EP5, CTSC, EML4, PDE4D, RBIS, ERO1A, FKBP5, GLRX, GNG5, PLPP2, TCN1, B2M, GKN2, SCAMP3, FBXO32, PEBP1, NDUFA6, CTSS, WFDC2, WFDC3, DAP3, MUC4, HEPACAM2, TUBB2A, ICAM3, RHEB, SF1, ATP1B1, CCND3, PGK1, CDKN1B, JUNB, FCGBP, TNFRSF12A, TMSB4X, DNAJA1, LCK, NCOA7, CLDN18, SERPINB9, SERINC2, KRT19, CLDN4, UQCR10, BZW2, RAMP1, S100A16, SLC25A39, FAM3D, C12orf75, REL, MTX1, NDUFB4, IER3, IGFBP2, FLAD1, ATP5F1C, EIF5, IFI6, KMT2E, SMIM24, CD52, CBLB, WIPF1, SAMSN1, DSP, TPM3, IFITM3, ATP6V0C, CD83, POLR2L, CLDND1, NR4A3, AGR2, CARHSP1, RNASET2, ANKRD12, TMSB10, SEPTIN1, NRN1, SYTL3, NDFIP2, JUND, YPEL5, MUC17, SEPTIN7, RAB11FIP1, RANBP1, GSTP1, CD247, STAP2, RAC1, ADAM9, STAT4, CLDN23, PLBD1, CLDN7, PIGR, MUC5AC, ASL, SPINK4, CD8A, NR3C1, MCL1, ISG15, AKR1B10, COMT, NDUFC1, BTG1, S100A4, SULT1C2, CTSE, ADIPOR1, STK17B, PRDX1, VDAC2, RAC2, AHSA1, CD55, CDC42SE1, UQCRB, SRSF7, RAB13, VIM, PPP1R2, FHL2, AP1M2, RANBP2, PERP, EGLN3, S100A2, PRPF38B, TMEM176B, KDM6B, FLNA, UFM1, UBE2B, ATP5PD, ARL4C, ALOX5AP, NR4A2, HBP1, RALGAPA1, CBLC, EPS8L1, RUSC1, SOCS1, COPB2, HSP90AB1, MGST2, MUCL3, ANXA11, PHB1, PPIA, MGST1, TLCD4, ATP5IF1, KHDC4, H2BC12, CXADR, GABARAPL1, TFCP2L1, CSTB, RND3, TIMP1, UQCRQ, HCLS1, TSPYL2, MUC5B, CACYBP, KLF10, CDC42SE2, APP, GPRC5A, COX8A, FIBCD1, ATP6V1G1, S100A13, MT1X, PRNP, PDLIM1, PPDPF, ANXA2, PRDX3, LCP2, ID3, TMEM45B, CHTOP, PTPN22, MDK, CD74, CLEC2B, PRSS3, EFNA4, TENT5C, CYSTM1, GSTM3, ADIRF, SLC2A3, FUT6, HES6, CALU, MYH14, TKT, TMEM176A, GAPDH, ZFP36L2, RHOG, SRGN, FUS, FOSL2, SH2D2A, SELENOK, SH3BGRL3, SARAF, CES2, ELL2, H2AC6, SCNN1A, CXCL16, RPL22L1, BLVRB, PIK3R1, KLF4, GALNT3, DDX3X, ELF3, MUC12, ILF2, PTPRCAP, CHCHD2, RGCC, RPS11, ANXA4, PSMA7, CD99, SELENOP, MRPL51, ATP5MJ, STK4, BACE2, TST, JMJD6, KRT18, ECHS1, SERPINA1, MYADM, FUT3, SERPINB5, GPAA1, PHLDA1, LIMD2, GZMM, EMP3, FAT1, RESF1, AKR1A1, PHGR1, PSMD7, CLDN15, REP15, GPR65, RPS16, EMB, ATP5MC3, RPL18, CREB3L4, EIF6, TPM2, TALDO1, HSPE1, SDC1, SLC2A1, HMGA1, KRT7, IFITM1, RPL7A, TNFRSF1B, CXCL17, LDLRAD4, MAPRE2, PDIA4, CISD3, PSMB8, FYB1, CCNH, GFUS, COL6A1, PNRC1, TCIM, TUBA4A, KRT20, RPS4X, ERGIC3, ECM1, BSG, CGN, S100A11, PARP8, CDC42EP1, SMCHD1, UBE2D3, HSPA2, CSRNP1, NME1, ARF4, CHD1, FABP5, SAP18, MSLN, CXCR4, H3-3B, NDUFS8, HNRNPA0, ENTPD8, EMD, NDUFB9, PLOD2, CMTM6, UBC, ARPC5, CXCL2, TXNIP, DST, TSC22D1, ANKRD36C, PLEC, MISP, ASPH, SRSF5, DNTTIP1, GZMA, KRTCAP3, TM4SF1, ACADVL, LTAP1, JUP, SLC50A1, TERF2IP, KLF5, OSTF1, RPL21, RRBP1, LGALS3BP, PRAP1, FNBP1, SLC1A5, PDE4B, TNFRSF10D, TACSTD2, RBM8A, GPX2, LAMC2, RNF19A, ZFP36L1, CEACAM5, ZNF593, TXN, JAK1, BAG1, CHORDC1, PIM2, ETS1, KRTCAP2, CYC1, ENO1, MT2A, ADAR, AKR1C3, TXNDC17, PRELID1, TAF7, TSPO, DSTN, TIMM13, MICOS10, ARF1, HLA-A, ATP5MK, PTMS, ACOT7, C18orf32, FAM177B, MDH2, CD96, MPST, LBH, ETHE1, CST3, DGAT1, SLC38A1, HSPH1, RPL8, ATF3, DDX24, TANK, ITGA6, GPBP1, SMIM14, NICOL1, TMC5, SRSF2, SLC39A1, EPHA2, CORO1A, LAPTM5, DUSP4, PTPRK, ARL6IP5, CCL4, CCNI, CLDN3, CD2, RUNX3, HLA-C, ATP5ME, GOLM1, MAL2, CXCL1, PDZK1IP1, GLIPR1, DOK2, RPL31, CITED2, ARID5B, CIRBP, ID1, CEACAM1, ITM2C, IL32, ADGRE5, GSN, ZNF331, CLK1, FCGRT, MUC3A, CHMP4B, MAP1LC3B, ISG20, ZFP36, SERPINB1, COXFA4, MBNL1, CYB5A, AKIRIN1, ARPC2, SKAP1, IFITM2, SPTBN1, SSR2, ANXA10, S100A14, GUK1, SCNM1, ADAM15, SRI, LAD1, HAX1, PNKD, CDA, CD151, POMP, AGPAT2, PPP2R5C, EFNA1, S100A6, ARID4B, PSAP, LTB, EPCAM, ASH1L, DDX5, MAP3K8, PAIP2, FXYD5, MGST3, CCL5, POLR1D, PER1, CAST, KRAS, ALDOA, COX7B, RPL28, SHC1, COL16A1, HLA-DRB1, SEPHS2, CNOT6L, JTB, LAMB3, DNAJC12, NDUFB7, CYTIP, ATP1B3, KLRB1, EMSY, RPL17, CD3E, GTF2B, CD59, COX6A1, LMO7, RPS18, NDUFB3, TPD52, NDUFAB1, SDC4, LAT, P4HA1, TGFB1, RGS10, DDIT4, EPC1, NAA38, RORA, COX6C, CKS1B, LAMA3, LEPROTL1, HLA-DPB1, TPM1, FUOM, CDKN2A, UQCRH, ZNF706, ITM2A, TNFRSF10B, MUC2, COX5A, LCN2, GYPC, IDS, LGALS4, LYZ, CD24, PDCL3, PGC, HILPDA, PLK2, AKR7A3, EFNA3, RAP1A, TSPAN8, MYL12A, CD44, GFPT1, TRIM31, BCAS2, PLXNB2, UBE2A, AGR3, G3BP2, LITAF, NAPRT, CPE, ADH1C, HSPA1B, CLU, TDP2, JPT1, CREM, PPP1R16A, NKG7, ALDH2, KDELR1, PLAAT4, MRPL18, LGALS3, APBB1IP, NEU1, MT-ND6, HSPA8, FXYD3, CEACAM6, ALPG, NPDC1, CTSH, ROMO1, MIF, EIF5A, RPL7, NDUFS7, HLA-DPA1, MUC1, DBI, CHD2, SERPINB6, KDELR2, UCP2, CXCL3, RNF149, SLIRP, S100P
